Source: Rummagene, which extracts columns of genes from supplementary tables. Genes are given as human symbols even where the study used another organism, and not in the table's order.

Genes (1522): WDR26, MYO1B, DEK, ZNF717, UHMK1, TRIM44, SEPTIN2, HNRNPCL2, UBE2C, NCAPG, EIF4A3, RPSA2, CLSPN, FUBP3, DPYD, POLR2A, CEP295, PABPC1, RCHY1, RPS3A, SUN2, TASOR2, NOL11, CCNDBP1, RPLP1, RAB7A, PDCD2, WRAP73, PSME3IP1, BTBD7, PUF60, MAGEA10, PAICS, CRIPT, HSPA8, SSRP1, LRCH4, EXOSC8, HNRNPL, TECR, RPS17, KDM1A, TRIM2, TTC7A, URB2, RPL8, GBF1, NLK, KPTN, TACC3, MRFAP1L1, VPS29, BOLA3, SLC35E4, HLA-DRA, CEP164, CHUK, PSMA4, RCL1, ENTREP3, ACTR1A, MNAT1, DNTTIP1, TPP1, NT5C3A, NOC4L, WDR70, GPAA1, HNRNPF, RACK1, OGFOD1, CKS2, DNAJB4, SNAP91, NFAT5, RPL7, CEMIP2, PPFIBP1, MAPRE1, INTS13, SMC3, CARD10, VPS41, ZMYND8, USO1, CAPRIN1, EDC3, NUDCD3, EHD4, IRS2, ZNF706, TBX3, ITGB3, PICALM, SERBP1, PIK3CA, GBP2, ACTN1, CHD1L, SERPINE2, RRAGB, LBR, ECHDC1, USP22, PARP4, PAN3, KIF21B, CSNK2A1, ACSL3, KDM5C, DUSP6, YTHDC2, TTC27, PCBP1, PPP4R2, RERE, YME1L1, TRMT6, NASP, GMEB1, TMX3, TENT4B, LPCAT4, SRSF3, CCDC174, MFAP1, EHD2, SPSB3, TDG, SVIL, GTF2H5, LRPAP1, PANK3, FTH1, HES1, NARS1, RORB, MDH1, UBL7, HLA-A, SLC25A32, RPS5, KLHL20, CTNNB1, ASB6, MED1, SETSIP, FKBP3, ETV3, G3BP1, TSC2, BCLAF1, CSNK1A1, PARPBP, GALNT2, ERBB3, ATP13A3, RBM34, DNAAF5, SOHLH2, AARS1, NSMCE4A, ODF2L, CHD4, TRIM39, ARMC9, COPG1, RPRD1B, CFAP298, HNRNPA0, WDR36, PPIL2, TUBG1, PKN1, HIPK1, CTNNA1, OTUD5, ESD, NAP1L1, SLC38A2, ADI1, ANKH, ARF4, MYD88, UBE2A, SLC3A2, TXNL1, AAMP, ELF1, PCNA, ACTR2, RIPK4, PBK, RPL7A, OBSL1, LOXL4, FIRRM, TSNAX, SPART, NUP133, MYOF, PYGL, UNC93B1, ARX, IRF3, SH3KBP1, SASH1, HERPUD1, CEBPZ, CTNNBIP1, GMPR2, TRIM21, ANLN, ATRN, PLIN2, EIF6, KRT1, MET, HNRNPA2B1, NOMO3, PSMB3, EPRS1, ICAM5, HIVEP3, OAS3, ZER1, SEC61A1, PIM1, TIA1, CDK9, KDM4A, UBR5, RALGAPB, FAIM, OASL, BTG1, MKI67, TATDN3, GPATCH4, DTL, IPPK, SLU7, NRAS, EEF2, MFSD12, NKIRAS2, MARCHF6, PSMA7, EXOC6, HEXB, STAT6, COX15, SLC4A4, TKT, H4C16, CEP170, GUK1, AMY1B, PSMB2, POGLUT3, RBL1, DDX21, FASTKD2, FSCN1, EMC1, CDH19, NUP155, ATP6V1C1, HSP90AB1, DHX15, OSBPL3, PI4KA, PBRM1, SKIC8, STK4, CNOT1, ZC3H18, DHX37, WDR3, BAZ1B, HLA-C, RARS1, PNMA8A, SECTM1, PSMC1, PPP6R3, CHD1, FNTB, ALDH16A1, ERRFI1, TYK2, RCOR1, MAGEA4, PSMD1, UQCC5, SETDB1, BOLA2B, DPCD, METTL26, TRIB3, KBTBD6, RIF1, SRP19, DHX9, EZR, PLK2, NCBP3, CLPTM1L, RPL18A, WDR48, CRTAP, CAPNS1, IFIT5, RAI14, NR4A1, DDX18, BLOC1S1, NDUFA11, WWTR1, NKRF, TUSC3, MAGEC2, HSPE1, EXOSC4, BRD3, AKAP12, MED23, IFIT3, PSMB7, ZNFX1, CAPN2, DDX56, GFPT1, MORN2, PPP4C, GPAT3, PIK3C3, MELK, AP1M1, TAP2, SELENOF, HSPH1, PMM2, ARCN1, NUP93, ZBTB7B, UBE2S, DIS3, HSPA4, DUSP14, CAPZA1, NRDC, ATR, SPATS2L, GATAD2A, DNAI1, FANCI, SF3B6, DAPK3, CACNA2D1, PPP2CB, RAB13, FBXL3, DYNC1H1, THOC6, VPS50, SF3B2, GOT1, AKAP8L, TTC39C, CCNB1, ARHGAP12, H2BC12, PLXNB3, PRDM15, RPL26, UBB, AURKAIP1, CENPN, ZBTB7C, STAT3, VPS16, PARVA, YY1AP1, SEC23IP, LRRC47, KIFBP, RSL1D1, ANXA11, PSME2, NGDN, PRPF40A, CDC14A, GRIPAP1, ORC1, FMNL2, PET117, RRP12, ACTN4, NOP56, HAUS4, PRKD3, TRRAP, ATP5MK, KNSTRN, EIF3G, SLC20A1, IFI16, CSDE1, POLR2E, HSPA5, SLC7A1, MELTF, NR1H2, RPL37A, FEN1, ENC1, UXT, MORF4L2, PSME3, C2CD3, GLA, GTF3C1, PSMD4, FLG, AK6, ASB3, CTTN, SPTAN1, PSMD3, SIN3A, ZMYND10, EIF2S2, HNRNPDL, PPHLN1, EIF2S3, PARP12, PPAN, CKB, FAM120A, WARS1, CALR, MRE11, SH3GLB1, SAMD4B, MFAP3, RPL13, MIF, CNP, MAT2B, AKT3, SCRN1, UTP15, PARP16, FKBP9, ATF6B, TP53, MBIP, TMED7, HMCES, ILRUN, DDX47, SHCBP1, CHD9, CCT7, IL6ST, CT45A6, FAM32A, SLITRK1, NME1, WDR46, PHB2, RRM1, SEC14L1, NDUFA1, MRPL43, MAGED2, MOV10, DNMT1, CXorf38, ITGA3, ZHX1-C8orf76, AGAP3, EIF4G1, DSN1, PRPF3, INTS4, SERPINB8, TYW1, SHMT1, PCYT1A, AZIN1, OAS2, SAMD9L, SHC1, PCCB, PDCD6IP, FTSJ1, NDUFS4, HPRT1, PDS5B, PIGT, HLA-E, SPTBN1, WASHC4, PSENEN, RASA3, APMAP, NFE2L1, GPN1, GTF2I, GBP1, ILF2, AXL, RNF20, IPO4, MRPL35, TRIB2, CRNKL1, LARP4, MT-CO2, HK2, SSR2, IFT43, CETN3, HNRNPU, MYH14, GNAI2, TNC, DENND6A, SUCO, TSPAN4, COPB2, UBTF, AKAP11, MFN1, STRAP, DAB2, NID1, SMS, CDK2, KRT2, CSRP1, RAB18, C12orf57, UCHL5, PAK1IP1, S100A13, IFIH1, ING2, LAS1L, SLC20A2, EIF3A, NAT10, MAD2L1, ATRX, ESF1, ZFHX2, PRKCD, WDR19, EIF5A, CLIC4, MDH2, CSK, ZNF441, ARPC1B, SOX10, DMKN, PLTP, AHCY, PPME1, RPS6KA1, RNF181, RNF114, HBA2, BCAR3, ADK, KDM5B, BBS2, OSBPL9, ACBD6, SRP9, CD59, KRAS, UBAP2L, IFI44, KIF11, WDR27, ATP11C, WDR54, AFAP1, SMC6, PTTG1, NDC80, DTWD1, DFFA, GLDC, DNAJC7, KANK2, SYTL2, PTBP3, UHRF1, AKIP1, RPS16, DNAJC21, NSD2, SNRNP25, ARHGEF11, NPM1, EEF1E1, TMEM223, TCAF1, NDUFB7, RPL31, CDKN3, TRIM26, ODF2, C2, RPL19, RAD51, PSMC4, TASOR, SF3B4, ITPR3, WIPF2, RBM4, PRPF19, ARHGAP1, DNM1L, DNAJC8, FBXO28, POLR3D, UGGT2, MYCBP, SRXN1, LRWD1, HPCAL1, PTCH1, TARS3, KLHL5, SIGIRR, AGRN, RLF, DNAJC9, TIMM23, GBP5, COPA, HEATR1, POLA1, WDR77, CDSN, RPS7, LSM8, ITGAV, PHLPP1, RTF2, RPL35, FAM3C, MOCS3, SNRPB2, TARS1, NUP107, ADD1, RBCK1, MCM4, GMDS, DEPDC1B, TAOK3, SEC11A, PPP2R3C, ATP6V1F, ANAPC1, CDC20, MON2, EIF3CL, UFC1, EDRF1, DYNC2H1, MGRN1, SRP72, CRLF3, RPL27, KRT9, AQR, PUM3, CSTA, FBXL6, SLC4A10, DHCR24, YKT6, EEF1G, ZNF627, NUP88, LRRC42, LAMB1, KCTD1, CALM1, FYTTD1, PCM1, RPL13A, POLR2I, PDPK1, PPARG, HSPBP1, USP19, STT3A, TBL3, PARP14, ALDOA, SRSF7, HUWE1, TMEM33, CMAS, ZNF462, PDCD4, EZH2, BTF3, RNH1, GPX1, CAD, SIGMAR1, SPAG5, MLF2, SRPK2, TOX4, FZR1, UPF1, PSMB5, MBD4, IVNS1ABP, WASHC1, RPS26, RPL7L1, CD47, DNAJC3, LNPEP, SCO1, CRYBG1, TMEM214, KCTD3, KPNA5, GLOD4, CENPB, GANAB, PSMD7, LCMT2, TJP2, PUS7, CSPG4, SUGT1, CDKAL1, ISY1, PMM1, BFAR, BCAR1, NAGLU, KPNB1, SUPT6H, VMA12, RPL24, CHD2, H3C12, RALA, HNRNPUL1, CCT5, ZNF285, ACLY, ATP6V0B, GGPS1, SNX5, HAGHL, CTH, PSMB8, GMNN, POLR2B, SFPQ, SPCS2, GTF2B, NAA10, WBP2, ATP5IF1, CDC6, CNOT9, PDCL, RFC1, NIBAN2, PLAA, RBM22, MTR, OGT, C14orf119, GBP4, PNPLA2, LIMCH1, MGAM2, PRH2, NOB1, GBA1, TMOD3, DNAJC11, CDK17, RAD21, ERP29, H2BC13, TLN1, LAMB2, SUPT5H, MSH2, ATXN2L, DCBLD2, CCT2, TPT1, NSA2, ELP5, COG8, COPS7A, PRDM10, STMN1, EXT2, TAF11, PPP1CA, CDCA3, ITGA6, CLPTM1, ABCA2, AIP, PRB1, ETF1, SSU72, CARM1, SRP54, KLHL21, FCF1, PRKAR1A, SON, GOPC, RAMACL, NUP50, CD109, NUP205, GMPPA, ACTB, PSMD2, MMP8, MCM7, CCT3, LRRK2, NCAPD2, TTC13, GIT2, HGS, MCM5, ERGIC3, DHX38, ABCF2, UTP6, SEC23B, SHMT2, ANAPC7, MPRIP, SYNM, MANBA, ISOC1, GINS1, SREBF1, SRCAP, B2M, PEX5, GTF3C4, SESN1, TYMS, ASL, GTPBP4, NAA38, GBE1, APOL1, CNST, CDC42BPA, HSDL1, CAPN5, ARHGAP35, SNTB2, ANKRD17, DDX27, CLINT1, INTS8, ATN1, TPX2, ATF7IP, IFITM1, NOL6, TAF2, PARP1, TUBB, MAGEA11, TK1, COX7C, TRAP1, HEXA, PROSER2, CASP4, ANXA1, ZNF510, DCAF13, PYCR1, MARCHF7, REEP4, ITGA1, NR2F6, BTBD9, MAF, BRD8, KIF18B, P3H1, RPL36, DEDD, PHF3, PSMC3, EIF4G3, CLTC, FBXO7, IFT122, RRM2, USP7, MTOR, TIMP1, GSN, WDR18, ZNF573, MTHFD1, SART1, RUVBL2, EHBP1L1, NELFCD, STIM2, MAP3K6, LOX, NENF, ZC3H13, RPA1, CAMSAP2, MAVS, CDC73, BAG3, SF3B1, ODC1, VPS51, SMC1A, STXBP3, CLASP1, PRKDC, DYNC2I2, ABI2, S100A9, ATP1A1, ZHX3, UBE2J1, PAPSS1, KDM5A, CSE1L, MACF1, CHAF1B, STK17A, CUL2, IL12A, PTPN14, THBS4, SAMM50, CIITA, MTREX, ASPM, PRB4, ARL2BP, ACBD3, GNPAT, ATIC, PXMP2, EIF3M, AASDHPPT, AHCTF1, RPL10, COPE, PSMD10, DZIP3, CANX, BTAF1, IL13RA2, PSMD11, RPS21, EIF3H, MRPS17, DDX5, HK1, CCT6A, IK, ALG8, RECQL, SLC6A6, ZBTB38, RMC1, MAD2L2, APOL3, LEMD3, PSMB9, NUP153, VIM, MED12, BAG6, NFE2L2, ELAVL1, LONP2, SOCS6, DAZAP1, DLG1, LGR5, MX1, SERPINB10, HSPD1, TP53RK, ARHGAP21, PRTG, VPS11, FTL, WDR6, MRPL54, ATG10, G6PD, MLKL, GLRX3, CKAP5, ACTR1B, DNAH14, SDAD1, RPS6, SMG1, RPL15, NT5DC1, ADPGK, PYGB, RPS9, IFI30, HMG20B, P4HA1, PSMB4, CNN3, IGF2BP2, HRAS, KRTCAP2, FPGS, NOC2L, CELF1, ARRDC1, UBR2, CHST11, PRRC2C, GAS7, ESYT1, ANKHD1, GRHPR, MYL6, ENO1, SLC30A5, KNL1, SUZ12, ORMDL3, CMPK2, STT3B, BLZF1, FASN, CCPG1, SF3A3, MCM10, CENPF, PTDSS1, UTP20, METAP2, MED17, ILF3, HNRNPK, STEEP1, TEX10, CCND1, BCL2L12, REXO4, PDCD11, PTOV1, NDUFA13, FIBP, KIF20B, DOK4, HPS5, IGF2BP3, EEIG2, NDUFB4, ASH2L, HIF1A, MICB, RBBP4, URB1, XPO5, FLII, RPL5, RPL35A, NOL3, PML, TMX2, CDK6, BRCA1, BZW1, UGDH, PPP3R1, MOB1B, SPG11, CSTF2T, TUBA1B, TIMM50, UTP3, NQO1, ZZEF1, PLK1, DDB1, CHST14, PDCD6, LYPLA2, RBM28, COPS6, SPECC1L, GTF2F1, S100A10, VMP1, EXOC1, CREM, GON4L, HSD17B4, SNRNP200, MCPH1, FBXO21, PHGDH, CIAO2B, DENND4C, LMNA, NRF1, KRT18, NBR1, SMTN, RPL10A, PFDN4, IST1, TIPARP, RNF213, DNAJB14, FDFT1, NKIRAS1, ACSL4, UEVLD, HLA-DRB4, CCT4, PPP1R15A, PRB3, TP53BP2, DTX3L, PTBP1, HELZ2, KRT10, PEX3, BZW2, BSG, COX6A1, CUL1, LPCAT3, SCAF11, UBE2B, PLEC, TARDBP, PGK1, CPSF3, DST, ATE1, RANGAP1, MIS18BP1, NMRAL1, PHC1, PKM, SRP68, FRG1, ABHD17B, PLRG1, VPS45, ECHS1, STAU1, NAA20, NFKB2, ZNF451, GAPDH, PEA15, SDC3, ROCK2, ECPAS, TBCA, COX4I1, PRMT1, SPTY2D1, TIMMDC1, SRSF9, PRC1, NME7, PSMC6, ARF3, RB1, PRPF31, PSMD14, PRKAG1, DDX31, MDN1, BTBD1, ETFB, ELP2, TOMM22, GSK3A, SNRPB, RBM15, CSNK2A2, GPAM, LARS1, RANBP6, POLR2C, TSPYL1, AP2S1, PDE4D, NCOR2, RPL11, IL24, TIAL1, TBC1D8, CDKN1C, CLIP4, SACS, NUP160, ASF1B, COL9A3, MYO1E, S100A8, GHITM, EIF3E, EFHC1, HLTF, GPI, RBPJ, RPS6KC1, KLF3, CLTA, CSTF2, DKC1, NCAPD3, REX1BD, MSH6, ATF4, CHMP4B, NELFE, RPS18, MID1IP1, MKLN1, GRWD1, UTP4, IQGAP3, IPO8, NUP37, RPN2, GAK, ARPC3, CCN2, SND1, MEF2D, TOP2A, OGA, ERAP1, SAMD13, MLF1, TRIM25, YY2, COX6B1, CENPE, RAC1, CISD1, DDX49, ELF2, HBP1, AP2M1, CAVIN1, EFTUD2, NSUN2, TJP1, RTRAF, NDUFC2, ETS1, TRAK2, CNDP2, GIGYF1, ATG2B, RBM8A, NUDC, PEAK1, CTNND1, PUS7L, EIF3L, POLR2G, FHL2, SBNO2, DDX1, ZNF296, DNTTIP2, RFC5, LOXL2, PSMA5, TRAPPC1, CS, PLOD3, AXIN1, HDLBP, VDAC1, ERN1, PRPF8, TERF1, DHX8, CBX6, MVP, YIPF3, PXN, POLR3C, KLHL15, SGK1, APPBP2, TOP1, COL19A1, PRPF4, RNF40, TRIM11, IGF2R, MSANTD4, FEM1B, RCAN1, DUS2, XRN1, SPEN, TSC22D1, DIMT1, DNM2, BTD, TOMM70, SMC4, PTPN23, HDAC1, INTS11, SLC25A3, USP34, PDCD5, KIFC1, UTP14C, IRF1, SOX5, RPL22L1, COL1A1, UBA2, DCTD, CCDC14, PFDN5, RPS8, ZYG11B, TRIM14, JMJD1C, UFD1, RPL4, STAT1, TPR, NMD3, INO80E, POLR3E, AAAS, RBM27, TCF12, DCTN2, CHMP5, NUCLEOLIN, AURKA, DEPDC7, SNAPC2, AKT2, PSMG4, SARNP, ELOVL6, EIF3I, SPRYD3, SUB1, TUBE1, BUB1B, APOBEC3B, RNF123, EPS8, TCTN3, BRD4, KLHL9, TM9SF1, QSOX1, SARS1, SF3B3, DDX55, DUSP5, EDF1, RPS13, CHD7, PRDM4, DCAF7, CEP250, HLA-B, BANF1, ATG16L1, TMED10, ATP2A2, EIF4A1, PAIP2, EIF3F, USE1, MAPK6, ASNS, ACTA2, C1QBP, FRYL, SHQ1, TIGD5, PSMA2, TRIOBP, SHOC2, TES, DNAJB6, PLEKHM1, TRAPPC4, DLC1, SLC26A2, AUP1, CDK7, GNB5, SP100, DCTPP1, ALDH1A3, JKAMP, RIT1, STX18, S100A4, RNF38, SMNDC1, THADA, TGIF1, TIMP3, H2AC17, CCZ1B, SNIP1, HMMR, NT5C2, PARP9, MTCL2, ELP1, AATF, PRMT7, TXLNA, CSN2, KIF1B, MAP4K4, RHOT2, NRBP1, RBM26, CUL4A, ANO6, XPO1, ERI3, APOL2, KARS1, PHLDA1, TRIM58, TTI1, TAP1, EIF4A2, GOSR1, TANC2, CWC22, CIC, TNPO2, PRDX5, HSD17B10, ADAT1, NOP58, PSMA6, FARSA, PA2G4, PYROXD1, RRBP1, POLE, TFIP11, BCAP31, TRIM28, EEF1A1, IMP3, LMNB1, LMNB2, UBR1, RRM2B, KCNMB2, TOP2B, TMED3, STK25, RABGGTB, BLM, IGBP1, FLNA, SMARCA5, PREP, OTUB1, MAGEA3, TTC39B, TAGLN2, TNFRSF1A, SUPT7L, C5orf34
Column: IMM-177-398-s002.xlsx-DIANN_precursor_matrix-Genes

Genes (1421): TKT, COL19A1, NUP88, CSE1L, MYH14, NT5C3A, MAGEA11, RNF181, NT5C2, CLPTM1, BTD, ECPAS, RPL18A, PREP, ZNF510, MAGEA3, HSD17B10, TM9SF1, CDKAL1, SNX5, WDR18, PUS7L, RRM2, CNOT9, FBXO21, COX6A1, DAZAP1, CREM, MTREX, ARPC3, SIN3A, NUDCD3, NELFCD, ALG8, UBTF, HRAS, TRIM44, DAB2, PRKAG1, CLTC, VMP1, RPL11, YY1AP1, WDR77, OBSL1, CALR, ZZEF1, TTI1, DNMT1, DHX38, FARSA, METTL26, FKBP3, EEF1G, FEM1B, KNSTRN, CDSN, C12orf57, POLR3C, EIF6, MDN1, TRIM28, MOCS3, CHD1, HSPA5, RPS5, ECHS1, SHQ1, IL24, VPS51, DFFA, TECR, RPL13A, ARPC1B, CNDP2, TMX3, FMNL2, KIFC1, FHL2, ESF1, LYPLA2, MAD2L2, TIGD5, ATP6V1C1, SNAP91, LRRC47, TIMP1, REXO4, DEK, ABI2, ITGB3, RERE, CRIPT, MOV10, CXorf38, FAM3C, MTHFD1, ZER1, BTBD7, IL13RA2, ACTN4, FNTB, CEMIP2, MX1, SASH1, ASH2L, CSDE1, IFT122, HSPH1, TRAK2, HSPD1, DDX18, SVIL, WRAP73, MKLN1, POLE, AKAP11, HAGHL, LBR, MBD4, NRBP1, TMEM223, COPG1, TRIM58, WASHC4, LRWD1, CD59, RNF20, NUP133, SACS, SPTBN1, MARCHF7, TXLNA, INTS11, RPS9, HSPE1, P4HA1, STEEP1, RPL15, SUGT1, ZNF717, MYD88, CLASP1, GLOD4, STK17A, TANC2, ATF7IP, CTNNA1, ATRN, TRIB2, RAB13, FBXL3, AZIN1, RAB18, S100A10, UHRF1, AAAS, CHD2, TRMT6, PUF60, HPS5, GPAM, APPBP2, IFIH1, PDCL, SECTM1, ATRX, ZC3H13, WDR46, S100A8, XPO5, EIF2S2, CHD9, ANAPC7, ELP2, NOL6, HK1, TUBB, PSMD2, FBXL6, GBP4, MDH1, PDCD4, TRIM39, RNF40, SOHLH2, FASN, CNN3, CDCA3, PLTP, NCAPG, TRAPPC4, FBXO28, PARP9, PSMC6, HMMR, TBX3, TRIM21, PRPF4, TAP1, RPS8, NDUFA11, PTOV1, DIS3, TP53, CEP164, AKAP12, MAGED2, GLDC, DCBLD2, CCDC174, HNRNPDL, DEPDC7, NELFE, GGPS1, NOB1, ACTR2, SUPT5H, CSN2, NUP50, CENPF, DNTTIP2, PDCD6IP, LARP4, CCNDBP1, PRPF3, HEXB, RSL1D1, SMC6, RABGGTB, UGDH, NSA2, RNF123, CTTN, TSC2, RBM28, ACSL4, TOP2A, ARRDC1, INTS4, FCF1, PRB4, EXOSC4, RNF114, CPSF3, PIK3CA, AURKA, PYGL, ODC1, GLA, ACBD6, CIITA, ICAM5, RRBP1, PSMA6, DENND4C, PLOD3, HPRT1, PCYT1A, C14orf119, PDPK1, CCT4, NT5DC1, IFI30, CD47, MVP, MACF1, SEC61A1, TRIM25, ZNFX1, TYK2, RPL13, CCPG1, UBR5, GON4L, CSPG4, MELTF, EXOSC8, NSMCE4A, DNAJB6, SERPINB8, EHD2, ERP29, EIF4A2, SPECC1L, CAPNS1, SPATS2L, FSCN1, NCAPD2, GBP2, SRP68, PSMG4, CANX, NFE2L2, INO80E, AIP, MRPL35, CRNKL1, WDR70, SRP54, KDM5C, HLA-C, SBNO2, ANLN, PTDSS1, APMAP, RPS18, TTC39B, TRIM14, WDR27, NFE2L1, RNF213, C5orf34, CARD10, CMAS, RBM27, CARM1, NBR1, MCPH1, TIMMDC1, DOK4, ALDH16A1, FKBP9, SMC1A, TPX2, CIC, PARP14, ESYT1, NENF, AKAP8L, HNRNPA2B1, DHX8, MTOR, DNAJC11, MAVS, CCN2, HAUS4, PSMD14, IK, MMP8, BCAR1, HPCAL1, NUP153, GHITM, POLR2B, ZFHX2, KLHL5, SUB1, PHB2, MNAT1, SUPT6H, MGAM2, EIF3G, IFI16, ITGAV, AP2M1, SELENOF, SARS1, ISOC1, WDR6, CACNA2D1, GBP5, NUP160, DLC1, RPL24, SLC30A5, SPART, SF3B3, ATG16L1, MDH2, UCHL5, HIVEP3, MSH6, NMD3, PRMT1, SPG11, DST, POLR2A, NAA38, MCM7, GINS1, CDK7, ORC1, GRHPR, CDC42BPA, USO1, TASOR2, UBE2A, COX15, COX6B1, STAT1, RPL7A, CD109, NDUFS4, WIPF2, CCT5, DCAF13, BANF1, BZW2, ATP1A1, BLM, PI4KA, IRF1, LCMT2, DDX31, KPNB1, NQO1, IGF2BP2, MCM4, SNIP1, ADK, DUSP5, RIT1, TOMM22, RFC5, SUPT7L, PAICS, RBCK1, TJP1, SNTB2, PSMB2, BCAP31, ANO6, OAS3, VIM, PRDM4, URB1, RPS3A, UBR1, LRRK2, CEP295, ZNF706, DTX3L, VPS29, DNAAF5, HLA-A, TYW1, FZR1, SPTAN1, PDCD11, PAIP2, B2M, RPRD1B, PRDM10, ATP2A2, ASL, IPPK, UHMK1, MAPRE1, SLC38A2, PAK1IP1, CISD1, PSMD7, ADD1, BFAR, MFAP1, PUM3, RPLP1, TBCA, PAPSS1, DDX21, GMEB1, STRAP, VPS45, PRPF19, G6PD, ASB6, LARS1, REEP4, PSMB7, HNRNPUL1, ARHGAP1, IQGAP3, HSD17B4, DYNC1H1, NUCLEOLIN, CAPN5, WWTR1, TSPAN4, MYO1B, AARS1, UBE2B, KIF21B, CHMP4B, SYTL2, BRCA1, HUWE1, TK1, ACTN1, NRF1, MLKL, SLC20A2, DAPK3, TGIF1, PCCB, PRPF31, TIMM50, PXN, UBE2J1, PTPN23, SCO1, SLC25A32, SCAF11, RPS6KC1, BTBD9, PTPN14, PRKCD, CCNB1, DCTN2, PRPF8, TARS3, CENPE, ATIC, IRF3, MCM10, TARDBP, HDLBP, ANXA11, PHLPP1, CSRP1, RNF38, RALGAPB, GTF3C1, TOP1, CHD1L, YKT6, SEPTIN2, PARPBP, GRWD1, BCL2L12, NOC2L, ATR, PRB1, ISY1, PNMA8A, FIBP, SUZ12, ANKH, NSD2, TRAPPC1, ERAP1, CLTA, DNAI1, ITPR3, DIMT1, TDG, CEP250, AFAP1, RAI14, RRM1, POLR3D, IFI44, WBP2, RASA3, GBE1, ERGIC3, PIGT, EEF2, IPO8, XRN1, TBC1D8, KRT10, MTR, CNST, STAU1, OGT, NOP56, PSMB3, DEPDC1B, CDC20, LOXL2, PSMD4, GNB5, NDUFA13, INTS13, DDB1, VPS16, PLEKHM1, ETF1, GBP1, MLF1, GMNN, LAMB1, RPS6, ZNF462, RLF, COL1A1, SF3B6, PRKAR1A, MAF, CDC14A, MAGEA10, TIMP3, HGS, PDCD5, CSNK2A1, MARCHF6, IGBP1, FANCI, EPS8, NUP107, PXMP2, TUBE1, SRCAP, DNAJB14, CS, CSNK2A2, KDM5A, TTC39C, HMCES, PRTG, PSENEN, FUBP3, TOMM70, ATP5IF1, DYNC2H1, HNRNPU, EIF4G1, AK6, ZC3H18, PDE4D, DNAJC8, MFAP3, TAGLN2, ORMDL3, RPL4, MYOF, STXBP3, ANXA1, SLC20A1, NUP155, SND1, NOC4L, MFSD12, RARS1, APOL1, CTH, PPME1, NID1, RIF1, KLF3, NFAT5, NRAS, VPS11, CHD4, MAPK6, HBP1, NKRF, RRM2B, ZMYND10, RACK1, RPL35, BOLA3, TTC13, PPP2R3C, WDR36, PPHLN1, RBM4, RCL1, CLPTM1L, EIF3F, RBL1, CWC22, TRIM26, ZBTB38, CDKN3, CRLF3, PRDM15, POLR2I, CCT2, RPL8, PGK1, IGF2R, SMG1, JKAMP, LMNA, KRT1, GTF2F1, ATP11C, SART1, COX4I1, NCAPD3, NPM1, BUB1B, DHX15, LMNB1, TRIM11, PDS5B, ABCA2, KCNMB2, EHD4, DNM2, ACTR1B, RPS17, MAGEA4, TUSC3, TRAP1, ILF2, ILRUN, MET, SPSB3, USP7, YTHDC2, CKS2, PEA15, DTL, TLN1, GSN, KDM4A, CHD7, ATP6V1F, TERF1, BAG3, TSNAX, SAMD4B, KCTD3, BTF3, OASL, PARP12, CMPK2, GANAB, HSPBP1, CFAP298, MPRIP, PKN1, ARHGAP35, PDCD2, PLK1, MED23, KRT18, AAMP, CSTA, S100A4, ARCN1, ATG2B, SEC23B, SF3B1, UTP15, CLINT1, KLHL21, CAVIN1, WDR19, KRAS, SMC4, NDUFC2, RAB7A, TPT1, POLR2G, MYO1E, SHOC2, FRYL, OGFOD1, PDCD6, ATP5MK, SSU72, UTP4, CDH19, FASTKD2, RPA1, TFIP11, GTF2H5, CUL2, RTF2, PTCH1, SEC14L1, MELK, SPAG5, TAP2, RANBP6, FPGS, DENND6A, SIGIRR, SRP19, TARS1, SH3KBP1, TMX2, PEX5, CSK, POGLUT3, HEXA, IL6ST, NAA20, HNRNPF, MIS18BP1, NRDC, IPO4, SMTN, GPAA1, ARHGEF11, DHCR24, STT3B, RFC1, SOX10, ADI1, AATF, TOP2B, TAF11, PLEC, GIGYF1, ZYG11B, RPL31, RPL7L1, FYTTD1, PRRC2C, RPS13, FTL, PRB3, PFDN5, PPP6R3, GFPT1, NAGLU, PA2G4, RORB, GBF1, NR4A1, NUP37, SUN2, SON, ATXN2L, EIF3H, SH3GLB1, MRE11, PNPLA2, C2CD3, TXNL1, SMC3, PYROXD1, STAT3, RAD51, COPE, ANKHD1, CDKN1C, EFTUD2, MED17, NDUFA1, KIF11, GIT2, NAT10, EDRF1, UTP3, PLRG1, RPL7, ADAT1, POLR3E, TPR, OSBPL3, LPCAT4, DUS2, CAMSAP2, HMG20B, GALNT2, TSC22D1, PLAA, PRKD3, NUDC, COPB2, ERRFI1, POLR2E, CDC6, AKIP1, GPN1, PMM2, ZNF573, UNC93B1, ARHGAP12, NLK, SGK1, MLF2, YIPF3, ARX, PCBP1, UBE2S, FLNA, KNL1, HEATR1, PSME3, SF3B2, NAA10, UTP20, PPARG, PHGDH, KARS1, LRCH4, SLC26A2, ACLY, CHST14, TJP2, DLG1, EIF3A, RMC1, EIF3M, SHCBP1, CRTAP, PSMD11, SPRYD3, PCM1, EXOC6, NCBP3, MFN1, ASNS, PMM1, ATN1, SIGMAR1, PSME2, TEX10, TENT4B, IL12A, KDM1A, ELAVL1, REX1BD, SAMM50, PSMB8, CAPZA1, LGR5, SF3B4, PRKDC, C1QBP, PSMC4, PIK3C3, BAZ1B, OTUB1, DNAJB4, DCAF7, UBA2, CDK9, SMNDC1, UBE2C, TIPARP, TRIOBP, WDR48, EEF1E1, SAMD9L, GTF2B, EDF1, DNTTIP1, ING2, SPTY2D1, CNOT1, MBIP, PSMD3, KRT2, PKM, PSMA2, TIA1, PAN3, PET117, PFDN4, ERI3, APOBEC3B, FRG1, KANK2, CCT3, ARF4, LIMCH1, EIF3L, DEDD, FDFT1, RAC1, UPF1, INTS8, RPL5, CDC73, NR1H2, CSTF2T, METAP2, PSMC1, SOCS6, FAM32A, ELF2, DUSP14, MANBA, GOPC, GUK1, PHLDA1, RUVBL2, NME7, SLC35E4, IGF2BP3, HSPA4, DHX37, PSMD10, EIF2S3, VPS50, PPAN, VPS41, C2, COG8, COPS6, ASB3, LNPEP, H4C16, WDR26, AURKAIP1, TBL3, MID1IP1, CHMP5, HLA-B, RIPK4, S100A9, AP2S1, PCNA, SHC1, SF3A3, UTP6, GOSR1, DNAH14, SRSF7, ITGA3, ATF4, ANAPC1, JMJD1C, OGA, RCAN1, BTBD1, ESD, USP22, LMNB2, THADA, SHMT2, SRSF9, PML, NGDN, G3BP1, EPRS1, KRTCAP2, GTPBP4, IRS2, APOL2, NKIRAS2, HSDL1, TNC, SREBF1, UGGT2, PRMT7, CAPRIN1, BTAF1, TRIM2, PICALM, CCT7, PEAK1, POLR2C, DZIP3, MCM5, TMED10, RBM26, AQR, SERPINE2, ODF2L, SMS, SUCO, CENPB, SLC3A2, PBRM1, OAS2, S100A13, ATE1, CUL1, TSPYL1, UEVLD, DNAJC7, STIM2, TMED7, DCTD, MRPS17, ENTREP3, TIAL1, MSANTD4, ANKRD17, ATG10, CAD, ZNF451, CCDC14, SCRN1, BLOC1S1, MAGEC2, ROCK2, BRD4, UFC1, SARNP, SLC6A6, UXT, RPL35A, LPCAT3, CKB, HLTF, PPP1R15A, PPIL2, TAF2, DDX49, SOX5, PLXNB3, ACBD3, RPS7, UQCC5, RNH1, DDX47, PBK, RRP12, GPATCH4, SSRP1, ETFB, ERBB3, URB2, DTWD1, RAD21, IST1, NFKB2, TPP1, RANGAP1, DYNC2I2, PSMB4, ALDH1A3, SEC23IP, KLHL20, LAS1L, SETDB1, PARP4, QSOX1, SPCS2, BTG1, SNAPC2, RPS16, CHUK, LAMB2, FAM120A, DCTPP1, FAIM, BCLAF1, DPCD, EIF3E, ACSL3, SLC25A3, PPP4C, RECQL, DHX9, ATP6V0B, SERPINB10, DNAJC3, ENO1, USP19, NUP205, NDC80, KLHL15, GTF3C4, MSH2, HIF1A, BAG6, SHMT1, RPL19, SLITRK1, CSNK1A1, STAT6, EIF4A1, HNRNPL, PSMD1, BSG, CLSPN, NOL11, LRRC42, IMP3, PSMA5, ATP13A3, SLU7, FIRRM, NMRAL1, NOP58, PRC1, SRP9, EIF3I, PROSER2, UBL7, MYCBP, ACTR1A, GAS7, GPI, DKC1, CENPN, DNAJC9, FBXO7, ZNF627, ARL2BP, ARMC9, BLZF1, LRPAP1, TTC7A, TASOR, RBM15, RHOT2, STMN1, EXT2, HSPA8, TNFRSF1A, MYL6, SKIC8, LOXL4, GMDS, NASP, TACC3, NUP93, NDUFB7, RBM8A, PARP1, MT-CO2, LEMD3, PSMA4, PTBP3, MIF, RPL10A, GAPDH, TOX4, SLC7A1, OTUD5, AGRN, RCOR1, GPAT3, CTNND1, USE1, OSBPL9, TMEM214, KRT9, CKAP5, UBR2, AKT3, RBM22, HERPUD1, PSMC3, KIF20B, NME1, HLA-E, CETN3, P3H1, CEBPZ, ZNF441, CSTF2, KIFBP, ITGA6, LONP2, SRP72, EXOC1, COX7C, PYGB, UBAP2L, PHF3, SERBP1, FLII, POLA1, MED1, NDUFB4, FEN1, TTC27, SPEN, DSN1, CELF1, ELP5, MRPL43, AXIN1, RPS26, WDR54, KDM5B, ECHDC1, RPS21, HK2, PRH2, EMC1, GMPR2, APOL3, GLRX3, AKT2, BRD3, SRSF3, TATDN3, TRIB3, CHAF1B, UFD1, MAP3K6, ELP1, GRIPAP1, EFHC1, DNAJC21, RPN2, DDX5, GTF2I, CLIP4, CHST11, YME1L1, THOC6, HELZ2, CBX6, PSMB9, FTSJ1, DDX55, EIF4A3, USP34, PARP16, ETS1, KIF1B, MAD2L1, ABCF2, RBPJ, AUP1, BCAR3, PTBP1, TRRAP, PUS7, SYNM, ZNF296, KPTN, TMOD3, PRDX5, BRD8, PPP1CA, DDX27, AHCTF1, NR2F6, NSUN2, RTRAF, COPS7A, AXL, SESN1, TES, RPL27, TYMS, PPFIBP1, PLIN2, TP53RK, MRPL54, NCOR2, WARS1, CDK6, CIAO2B, SLC4A10, EDC3, TMEM33, RB1, RBM34, PRPF40A, STK4, ITGA1, AASDHPPT, MON2, IFIT5, STT3A, MGRN1, ZBTB7B, CAPN2, IFT43, HNRNPA0, NKIRAS1, ZHX3, SFPQ, PEX3, CNP, HES1, DDX1, SDC3, ALDOA, STX18, SRXN1, CUL4A, HBA2, GAK, SNRNP200, PPP4R2, COPA, RCHY1, DDX56, CEP170, BBS2, MAT2B, TMED3, KIF18B, LSM8, ODF2, CTNNBIP1, HNRNPK, HLA-DRA, RPS6KA1, SSR2, ASPM, MICB, MORN2, IVNS1ABP, PLK2, DPYD, VMA12, ELOVL6, ZMYND8, AP1M1, BZW1, GNPAT, WDR3, PSME3IP1, DNM1L, AHCY, MTCL2, CCND1, GOT1, ADPGK, RPL22L1, CTNNB1, MED12, XPO1, RPL36, SNRNP25, TCTN3, ATF6B, PARVA, ERN1, RPL37A, GBA1, NARS1, TCAF1, MKI67, GMPPA, ELF1, CRYBG1, NIBAN2, EIF4G3, EEIG2, BOLA2B, PSMB5
Column: IMM-177-398-s002.xlsx-DIANN_precursor_matrix-All_Mapped_Genes

Paper: PMC12779449 (part 1 of 2)
